Gene lists read by software from the paper's tables and supplementary files (Rummagene). Names were converted to human gene symbols, whatever the organism studied; row order is not kept.

Genes (5): C6, SUPT20H, C4A, PLAC8, C7
Column: mmc1.pdf-0-Assignment_1

Paper: PMC12637403
